Paper: PMC10593001
Gene lists read by software from the paper's tables and supplementary files (Rummagene). Names were converted to human gene symbols, whatever the organism studied; row order is not kept.

Column: media-2.xlsx-Supplementary_Table_7-Unnamed_3
Caption: at all but two of the previously reported susceptibility loci in Europeans7–9 (Figure 1, **Supplementary Table 1**)
Genes (34): YIPF2, KLRC4, STH, TRAF3IP2, RIGI, SH2B3, ERAP2, MAPT, FSD1, PRSS53, CPVL, COQ10A, SPPL2C, ERAP1, IL23R, CARD14, ARHGAP27, RORC, PEPD, HSD3B7, ZNF646, FUT2, DHX58, POU2F3, STAP2, TYK2, PELP1, PDE4A, SLC44A2, IL7R, ACOXL, STAT2, KANSL1, IL13

Column: media-2.xlsx-Supplementary_Table_10-Unnamed_1
Caption: at all but two of the previously reported susceptibility loci in Europeans7–9 (Figure 1, **Supplementary Table 1**)
Genes (142): MFN2, LCE2A, ERAP1, MTFR1, TMEM151A, PEPD, POFUT4, SMARCA4, MAP3K11, SLC44A2, EHD1, CNTNAP1, SUOX, LRRC43, FAM216A, CTSW, THEM5, ALOX15, SSBP4, LCE3A, DENND1B, GALK1, FAM229B, TUBE1, STX1B, KLRC1, STX4, IL23A, PDLIM4, LCE3C, CAVIN1, POU2F3, TUBG2, ZC3H12C, IKBKE, KAT8, ILF3, TNIP1, FCHO2, PRSS53, IRF1, TRIM47, CCDC88B, AGAP5, SPATA2, LCE1D, RASSF5, POLI, MAMSTR, LCE3D, SPRR1B, CARD14, LINGO4, EIF1AD, RNF40, L3MBTL2, LRRC25, ALDH2, EBF1, CWF19L1, AHNAK2, MIIP, SRP54, RASIP1, LCE4A, ADCY3, HSPA4, BCKDK, ITGAM, ELL, TMED1, TNFSF15, PRDX5, IKZF4, IL4, SGSH, SPRYD4, BECN1, B3GNT2, MED15, NTN5, SLC60A2, CCT4, DHX58, KCNH4, EFEMP2, CEBPG, SPRR2B, FUBP1, RAD50, LYRM9, STAT2, SACK1E, STAT3, DNAJC27, UNC13D, ZNF646, RNASEH2C, KIAA2013, POLR2K, UBE2L3, TRIM65, KRI1, FLG, KAT5, ZNF668, SNX32, IFNLR1, IRF5, VKORC1, GIMAP1, BLOC1S2, NCF4, PLAU, SEPTIN8, RPS26, ITGAX, ICAM5, AP1M2, CCDC116, ARRB2, KPLCE, PVALB, HSD3B7, KPRP, KLRC3, TYK2, KIF3A, FUT2, PHETA1, IFI35, BRAP, PPP2R3C, TUFT1, CNPY2, LCE1E, CENPO, SLC22A5, PUS10, SPRR2D, PPP1R14B, CDC42SE2

Column: media-2.xlsx-Supplementary_Table_16-Unnamed_10
Caption: at all but two of the previously reported susceptibility loci in Europeans7–9 (Figure 1, **Supplementary Table 1**)
Genes (15): SH2B3, FUT2, IL7R, CARD14, KLRC4, PELP1, RIGI, ACOXL, POU2F3, IL13, IL23R, TRAF3IP2, PEPD, RORC, CPVL
